Paper: PMC9929255 (part 2 of 6)
Source: Rummagene, which extracts columns of genes from supplementary tables. Genes are given as human symbols even where the study used another organism, and not in the table's order.

Column: ADVS-10-2203053-s006.xlsx-Table_S3-Unnamed_6
Caption: RNA sequencing dataset of the discovery cohort, including 47 AMI‐mac and 20 Ctrl‐mac (Table **S4**)  Supporting Information  Click here for additional data file
Genes (646): SIRT7, RIN2, PMS2, IGFBP4, ASPNAT, PGAP6, MBD2, PLA2G7, TCF3, MACROD1, SNAI3, ASIC1, SIGLEC1, CADM1, CENPV, DDX20, RABL3, CDK5RAP2, ST8SIA4, P2RY6, HYAL2, CLEC4A, CAPZA2, RNF138, ATRN, SLC16A7, UNC93B1, B3GNT7, CTSK, NCF2, TMEM87B, ZNF304, ERCC8, CEP15, GIMAP6, CR1, S1PR4, FERRY3, FCGR2C, MEX3D, RNASEH2B, LACC1, VAV3, SCN1B, FZD2, POLRMT, TGFB1, ZNF280B, STAM, CEP70, TBC1D14, MPEG1, CCRL2, TXNDC16, PLEKHF2, KCNH4, TMEM67, ZNF350, CCR1, TMEM192, CD4, MAN2C1, LST1, ZNF787, ANKRD46, GPT2, ATG4D, B3GNT9, ATG10, FCGBP, POT1, HTR7, FGL2, S100A4, RASA3, CCDC57, MARCHF1, ZC3H3, PYCR2, ZNF484, NELFCD, FZD1, DDIT3, AXL, TMEM123, MVB12B, SLFN12, C19orf12, ZNF615, LGALS3BP, CAVIN2, LMTK1, ASTE1, ABCF3, HGF, ATP8B3, RNF122, FCGR3A, MID1IP1, TRPT1, CXXC5, TESC, SWAP70, SEZ6L2, MPV17L, GFPT1, GTF3A, RBM48, ALG14, PKN2, CD38, DHX34, PTDSS1, PAPLN, LILRA6, ANXA4, NAIP, SH3KBP1, LILRB5, PRPSAP1, GPR137B, HRH2, LHFPL2, TSPAN3, MAMDC4, SAMSN1, STX7, TRAPPC14, GDF15, ZNF274, AP5B1, UBE2Q2, ZMAT1, TSPAN4, DERL1, TANC1, GPR21, GADD45A, SLC25A48, ZNF439, CMTR2, OLFML3, TRIM14, ZNF552, EPB41L3, METTL1, IL12RB1, FPR3, SLC35A2, CTTNBP2, KRAS, NRDC, ANTXR1, CARS2, SLC38A5, MISP3, FDXACB1, BKGD, ME2, CDC37, HSD11B1, ARGLU1, SIGLEC14, NT5DC2, EXOC6B, PKM, LYRM1, LINS1, ZNF774, STAB1, AMFR, NPIPB4, SNX7, CNOT12, MT-ND2, POLDIP3, CAPZB, DCAF12, TTC7B, LILRA5, MT-ND1, LRRC4, TLR3, IFT88, ZFP36L1, HSF2, MAGI3, DCBLD1, HNRNPF, PPIL4, CEP120, RSF1, IL17RA, SNX8, C19orf47, CSAD, IL1R1, COX10, APPBP2, GPR137, EIF4A1, ENTHD1, GIMAP7, HTRA4, TRIM41, KRT79, SMS, CCDC43, ATP8A1, GPR65, ZNF182, STXBP3, TBCEL, CDC42EP1, FGR, RNF167, SLC17A7, HBEGF, ZFAND2A, CYRIB, FBXO8, ACTA2, MCC, SELENOP, CCDC12, CYREN, JUND, ITGA4, ERP27, PLCXD2, CUL1, FCGR3B, LRTOMT, NUAK1, HSF1, GATAD2B, TCAF1, XPOT, PPP1R21, MTHFS, PICALM, GAS6, EML3, G6PD, MSC, GGA2, MAP3K1, C15orf40, CD83, IRAK4, ACOX3, DYRK2, SLA, SVIL, CD93, MRO, DMD, HSPA9, FAM174B, LPAR5, IQGAP2, ZNF230, QPRT, COASY, BTBD6, NUDT16L1, PLXNC1, WRAP73, CFAP36, IVNS1ABP, EFCAB14, ZNF570, LRFN3, FKBP9, BASP1, SACK1G, CD163L1, DENND11, NCF4, B4GALT2, CAVIN3, MS4A7, MYO7A, QPCTL, AHCYL1, CYSTM1, SASH1, CD200R1, CTNND1, PELI1, ASGR1, PIAS2, MGAT4A, MERTK, EXOC1, PEX10, PLPP5, BMP2K, LCMT2, DMAC2, ERCC6, CRYBB1, TRPM2, C3AR1, STAC3, PPP2R2D, FAM185A, PLCB1, CDKN2AIP, TMEM86A, TMEM38B, WARS1, GALC, GPATCH2, PEX19, ZSWIM6, TGFBI, RB1, LGMN, PGBD1, HPSE, NUP188, GZF1, PPP1R3F, PIGB, ADAP2, BFAR, IGF1, ANOS1, ZNF48, LYSMD1, BRF1, CARD11, ERGIC1, GIMAP4, YWHAH, MAPRE3, TLR4, UBA6, TUT1, KBTBD6, HGSNAT, PPP3CA, MFHAS1, ADM2, IFITM3, CEBPG, SLC9A9, TMCC3, ATN1, SIGMAR1, CCDC170, FBXO41, KLF7, PALS1, LSR, MMP25, PHLDA3, ACO1, AIF1, SYTL1, ARSD, SLC36A4, JMJD7-PLA2G4B, ZKSCAN4, SCYL1, SLC27A3, SIRPB2, MANBAL, DIPK2A, GATM, AP1B1, PPM1D, SMARCD1, ZNF33A, C6orf120, IL16, CRLF3, CCDC122, MEF2C, HECTD2, PDPN, CMKLR1, ORC4, SDC2, CLEC7A, ARFIP2, USP51, AP1AR, PRKCD, SMURF2, FUBP3, CCDC112, ALAS1, BCAR3, MCRIP2, NCS1, SIN3A, EIF3I, OSBPL3, MIOS, RCC1L, ROBO3, TGM2, ARFIP1, SGPL1, CHST14, LAT2, MAP3K9, NECTIN4, ZC3HAV1L, MCUB, ZNF680, GCNT1, LILRB2, PMAIP1, LRRC25, KEL, MME, ABHD12, TCTN2, ZNF331, GAL3ST4, FCGR2A, TLR7, SLC46A1, LYSMD3, MRC2, SOCS6, ADAM8, STARD13, SLC35A5, ZSCAN32, SLC29A3, GAREM1, PHGDH, PSAT1, SIGLEC5, SHLD2, APOO, ABHD17B, PLPBP, GBA2, DAGLA, NOS1AP, GNPDA1, MGST1, CD209, GPX3, ADAM28, TGIF2, C16orf54, MAFB, WWP1, KLF5, CLHC1, EPHB2, NBPF10, SFMBT2, SPARC, CD14, ZFYVE1, LASP1NB, SPRTN, IQCB1, PIM1, CEBPD, EMC6, CD28, SPIN3, TTLL4, ZFP57, PARP6, SRGAP2C, METTL22, TMEM106A, UNK, GAS7, TOM1L1, EYA2, FKBPL, ECD, CRTAM, FBXO15, OTULINL, TAGAP, INPP4B, PIK3R5, HSPBP1, ZNF229, ABRAXAS1, MTERF2, TMEM65, PFKFB3, ZFP30, ELK3, TMIGD3, ZNF469, ARL5A, SLC25A19, ITGAL, CXCL12, RIC1, FBLN5, MED21, SV2B, ITPKC, ATP8B1, NLRP2, SEMA4C, COG1, CYTIP, ANKH, ZC3H12D, ZDHHC2, FRMD4A, XCR1, RNF38, AMPD2, ARMCX1, FASTK, HNMT, IL27RA, SUSD1, SLC25A4, QKI, CRYZ, BRICD5, CTDSPL, CD180, GSDMA, NEDD4, CXCL16, TIMM44, SRP68, ZNF766, PDE8A, SDC3, SIAE, SRGAP2, ZDHHC9, ST3GAL2, ZNF540, MAP7D1, RASSF2, IFITM2, CD302, ITGA9, KCNK13, MUS81, SH3YL1, CIDEB, CYSLTR2, PMEPA1, AK9, SH3GL1, PGP, GPBAR1, LPAR6, PPP1R16A, GNL1, FUT8, RHEBL1, SERPINE2, ENOX2, COX18, BABAM2, ZMYND11, IL21R, KCP, ZNF516, SH3BGRL2, HDAC11, FHL3, ADORA3, KLHL6, EEF1AKMT3, ATP6AP1, PALD1, SUN1, CCDC157, PIP5K1B, RGS18, TRPS1, ARHGAP25, SLC30A4, TDRKH, MAEA, ENTPD1, HORMAD1, SLC30A5, IFNGR1, TTL, NECAP1, XXYLT1, GAPT, MLYCD, UBE2O, TRIM27, RETREG1, TMEM116, NFATC2, WRNIP1, PFKM, LIPT2, AFF2, IFI16, TMEM26, PMPCA, MS4A6A, GALNS, LRRC37B, LCORL, ZNF92, CHD3, CALCRL, TRMT2A, SLC23A2, APPL2, SMIM3, WDFY2, UCHL1, PTGR1, ETV5, FAM8A1, PCK2, NHSL2, AJM1, SEMA4A, ST13, PALLD, C12orf57, DPYSL3, VPS35L, BCAR1, PLEKHG2, TFRC, AAMP, MLLT11, HMOX2, RAB33B, TRIM68, TMTC4, CHIC1, PRUNE2, AZI2

Column: ADVS-10-2203053-s006.xlsx-Table_S3-Unnamed_7
Caption: RNA sequencing dataset of the discovery cohort, including 47 AMI‐mac and 20 Ctrl‐mac (Table **S4**)  Supporting Information  Click here for additional data file
Genes (254): VMAC, FUCA1, IKZF2, COMMD5, PPP1R37, NARS1, RBP1, PHKA2, TCN2, ZDHHC16, CFD, BMP1, ABCA3, NDE1, HEBP1, PLD3, CD109, PRCD, PDE3B, BAHD1, CERS2, KCNQ1, COL6A2, SUN2, IL10RB, FRA10AC1, CYB5R4, HEXB, TRAF5, SERPINF1, FAM131B, HEXA, P4HA1, NUCB2, DGKZ, TBP, FCGRT, UBE2L6, LAMP2, GALNT7, ATG3, SKIC2, RP9, NDN, STX12, KIN, GRN, PXDC1, CREG1, GBGT1, HLA-DRA, TTC28, RAD52, SLC15A4, PRXL2C, SACK1H, ADAP1, GOLGA2, BECN1, CTSF, SDCBP, CCDC126, RASSF8, LIG3, SNRPN, TRIM66, ST6GAL1, LGALSL, CERS4, HLA-DQB2, SCPEP1, USP25, MFSD6, AARS2, PIEZO1, CDAN1, SOCS7, EIF4E2, SLC1A2, CTNNBL1, ZFP92, SLC25A15, FLRT2, SELENOT, CAMK2D, HLA-DPA1, TPRA1, ASAH1, CPSF1, HLA-DQA1, PIGT, ARID4A, MFSD8, HLA-DQB1, ZCCHC10, TMEM51, TMEM222, TMX4, ABCB9, USPL1, HLA-DPB1, UST, CUL7, PANK2, RAB12, KCNA2, ARMC9, MPZL3, PRKAB1, BTF3L4, B2M, NINJ1, RNASE1, ANXA7, PSME1, PHKG2, RNF130, FJX1, CHD1L, BORCS5, ADI1, TSR2, GTF2B, SRPX, UCP3, ARHGEF3, TMEM164, SRGN, HLA-DMA, SNAPC1, GTF3C2, TRIM37, MAP3K3, EVL, FCER1G, RAC1, DOP1B, NACC2, SARDH, CD74, TPT1, ERP44, MBD4, RFFL, PEG3, CST3, VPS72, CCDC174, PSD4, RASL10A, RHOG, DYNC1LI1, THRA, ABCA2, COPZ2, PIK3CG, TEFM, COL6A1, BICD1, LMLN, DOCK3, MAP3K11, OXLD1, FPR1, ITGA6, IFNLR1, BRCC3, C2, TMEM255B, YJU2, RNF14, TRADD, TSPAN31, SPN, ZNF830, NDUFS1, PCNP, ITPKB, HSPG2, SLC39A10, SPATA18, KTN1, DTX1, ARL6IP6, NOP9, RRAGC, MAOA, TPP1, FAM20A, ETNK2, PRPF18, HEXIM1, SPATS2, ABCG2, MAP3K13, ZNF718, KIF27, EFNB1, SYPL1, POLG, DNAJC15, HLA-DRB1, TMEM50A, CHMP2B, SLC43A1, JHY, PSMF1, DAZAP2, SPTLC1, CPQ, DUSP22, GGPS1, PRCP, TRIP4, BNIP3, SLC41A1, PIBF1, FAM133B, RSPH3, KRCC1, RHOBTB3, TYMP, SSB, PRKX, EMP3, KICS2, SLC35C1, SIRAL1, ATG13, EPB41L5, CTSA, PTCD1, HLA-DRB5, CAD, EPRS1, FOLR2, TMEM126B, DZIP3, LMNA, MYNN, ESYT2, RAB8A, FOCAD, SCAMP1, SERPINB1, MVP, FLNA, ITM2B, INTS3, KLK4, PLEKHG4, VKORC1L1, ZC3H14, ITGB1

Column: ADVS-10-2203053-s006.xlsx-Table_S3-Unnamed_8
Caption: RNA sequencing dataset of the discovery cohort, including 47 AMI‐mac and 20 Ctrl‐mac (Table **S4**)  Supporting Information  Click here for additional data file
Genes (46): MVK, LDLR, ZNF677, MYLIP, SC5D, DHCR24, MFAP5, AOAH, PIGG, SQLE, RABGGTA, PKD2L1, PIK3R3, OTUD3, ALDH6A1, ACYP2, ABCG1, PLK2, MAGIX, CD244, CD33, VNN2, FDFT1, NSDHL, IDI1, C5orf22, EPS8L1, SREBF2, SCG3, MICU1, SREBF1, SMPDL3A, HMGCS1, MVD, APLN, LFNG, DNASE1L3, GOT2, ZNF143, INIP, GPR82, PYHIN1, SLC25A43, INSIG1, MSMO1, ABCA1

Column: ADVS-10-2203053-s006.xlsx-Table_S3-Unnamed_9
Caption: RNA sequencing dataset of the discovery cohort, including 47 AMI‐mac and 20 Ctrl‐mac (Table **S4**)  Supporting Information  Click here for additional data file
Genes (137): NYNRIN, FLVCR2, SLAIN2, HAMP, CASD1, SAMD4B, LPAR1, PTBP1, ELMO2, RCE1, CTNNA1, SURF4, MIDN, ALDH7A1, WDR6, ADPRS, TMEM132A, EFHD2, PLTP, GOLPH3L, DDA1, CACNA2D3, GSR, TRIM6, BPHL, SPATA6, UBE2J1, ZNF419, PON2, RAB22A, KIF1B, PXMP4, TSPAN33, TCEAL4, NAB2, SNCA, HSPA5, LDLRAD4, NIPAL3, GIMAP1, SMG5, SLC3A2, BMP6, CYB5R5, SLC12A8, RASGRP3, DNAJB4, TMEM214, NOTCH3, ILRUN, ZNF431, HSPA1B, UBTD2, WASL, SERPINB6, PDE6B, SYVN1, PITRM1, GDPD1, PCYT1A, ZFP36L2, TCEAL3, DAXX, TGFBR2, CDKN2B, MBOAT7, NIPSNAP3A, SLC7A11, MAP4K1, ASPH, KLHL7, KCTD3, OSGIN2, EIF3K, GK, TMC8, ASCC1, B3GALNT1, FNDC5, MECP2, DGKH, SBF1, CCDC125, ACAT1, AIFM2, GTSF1, SORL1, STK17A, TCF7L2, GORASP2, ELF4, GIMAP2, LGR4, ABCC1, PDGFA, PHLDA2, PLCG1, DNAJA1, BCL6, ZCCHC2, RNF41, SEC61A1, RCAN1, VAMP1, PDCD6IP, OSGIN1, RRP1, ATP2A2, DYNC1LI2, MANF, HYOU1, LGALS2, ARRDC4, TMSB4X, KBTBD7, RDX, ZNF43, TMEM119, ARHGAP4, MYD88, KCTD13, UBE2D2, MITF, HEG1, ADAT2, ATP6V1A, RABEPK, TXNRD1, INPP5D, SEC24C, RYK, MTA2, MEST, PTPN12, SRPRA, LILRB4, GUCD1

Column: ADVS-10-2203053-s006.xlsx-Table_S3-Unnamed_10
Caption: RNA sequencing dataset of the discovery cohort, including 47 AMI‐mac and 20 Ctrl‐mac (Table **S4**)  Supporting Information  Click here for additional data file
Genes (1171): TAP1, IL18BP, REXO4, UQCRHL, SNAP23, PUS7, NME7, ANKRD33B, ABHD6, ZSCAN29, SEMA3G, PTGER4, ZNF473, LRG1, DOCK4, PTPA, ETV3L, NPLOC4, CAMKK2, GPRASP2, PITPNB, MSL2, KYNU, QSOX1, TESK2, GRAMD1A, GCH1, SETD6, DCPS, IFIH1, RNF115, GLDN, LIN37, CYB561A3, SLC30A6, AKIP1, UGP2, CGAS, UNC13A, CD58, NCK1, SND1, SEC22B, BCL3, LEPROTL1, PLCD1, GIMAP5, RHBDD1, MARCKSL1, C9orf72, AGAP3, CROT, DBR1, FBXW7, E2F4, G3BP1, SORT1, TMEM170A, LY86, APBA3, CD80, MOSPD2, MED14, EVI2B, UCKL1, MYEF2, TRAF3, JMJD4, GDI1, SRC, ABCD3, SLC25A35, ARHGEF17, CLIC4, TM9SF4, ADGRD1, MARCHF2, AAR2, MYPOP, DGCR2, SLC38A10, SRSF11, RGL3, IL6, SFXN3, CALCOCO1, PDE4D, HDGFL2, DZIP1L, MPO, SHMT1, PPP2R5D, APOBR, TJAP1, CBX6, HELB, KLHL3, PRPF19, CDCA7L, TCIRG1, KAT2A, PDLIM2, CCDC171, TRIP6, ATP13A2, PTGR3, MTARC1, GBP4, CHD4, NEURL2, MYO1F, IL18R1, PI4KB, NAMPT, P2RX7, MYO1G, NFS1, CDK5, CAPS, ZDHHC13, SUSD3, ZNF155, TSHZ1, LOC102723996, GOSR1, NOTCH2NLC, ZC3H12A, B3GNT8, NFKBIA, AMIGO1, POLR3C, SKIL, CPOX, GCNA, MEGF6, FFAR4, ZC3H10, CSF2RB, GALM, TBCD, ZNF395, RTN4R, CLEC4D, MN1, CPSF7, PDE3A, CYP20A1, MBNL3, E2F6, ACSS2, BBOF1, ACAP1, TNIK, CMIP, CLEC4E, AGGF1, GPN2, DYNC2H1, PLIN3, EHD1, PCYOX1L, DGKG, IL15, SPHK2, EPM2AIP1, RSRC1, RILPL2, SMYD3, KLHL25, SLC9D1, PDLIM1, ECI2, MCCC1, PTGIR, PNO1, IRAK1, VPS54, ZNF189, RBM10, PPP1R18, LRRK2, CCSAP, ITPK1, MNDA, XRCC4, NCEH1, MSANTD4, HDIP1, ZNRF3, ANKRD27, ZDHHC20, LHFPL6, CYTH1, DDB2, HNRNPC, SCARB2, GPNMB, ZFAND1, AIFM1, PACSIN2, PSMA6, UQCRC2, FIG4, CASZ1, PLCD3, PITPNC1, ARHGAP22, PHF20, TNFAIP6, KIAA0930, FRK, RHOQ, NREP, LILRB3, ANKRD12, CXCL6, BIRC2, STX11, TBC1D4, RBM17, TBKBP1, SLC4A11, IRAK2, VILL, CLEC19A, MCOLN2, NAT9, CLEC5A, WBP1L, MEF2A, EXOSC6, TNFAIP3, MB21D2, CAPN2, GYS1, NSF, RAB27A, KPTN, TUBGCP2, STX10, NBN, DAPP1, ZNF292, CARD14, MAP1S, BRAP, CXorf38, PINX1, PARVG, DDX3Y, MAFG, CES2, LPGAT1, CYP7B1, PSTPIP2, TSPYL2, NFE2L3, UBE2E3, SMAD3, UBE2Z, BTG2, TMEM117, PRXL2B, ASB1, DIRAS1, ZBTB5, IVD, NNT, PIGK, TRABD, PPHLN1, MMP14, CSNK1G2, GTF2IRD1, SH3BP5L, RNASEL, PRMT1, SLCO3A1, STK39, RRP9, SLC1A3, BANP, DERA, COXFA4L3, STK24, CD47, GPR150, ZNF786, STOML1, OTUD5, ZC3H7A, TPST1, FSCN1, RASAL1, ZNF333, PLXNA1, FFAR2, MAG, MCU, NFE2L2, JAK3, RAB39A, BORCS8, CORO1B, COPG2, GTF2H1, ORAI1, NOL8, RAP1B, MPG, PARP14, SLC35A4, IFNAR1, SPECC1, AP1G2, SLC6A12, SRSF7, SLC9A1, HIBCH, CAPN15, SF3B4, PDGFB, LARP1, CASP9, SRSF8, ARID4B, USP6NL, PTPRA, TRIP10, SLC35B3, DNAAF11, SMARCA2, AP1S1, EPM2A, GOPC, SNX10, RHPN1, LLPH, CHCHD6, PLCG2, PLCB2, AKT1S1, SAMM50, SKAP2, MSL1, ZNF491, ANAPC7, ARSB, PPIL3, ZNF546, SYNC, TNFRSF10B, SLITRK4, HAPLN3, VAPA, GSTZ1, INTS11, RPE, SSBP2, COBLL1, NEDD4L, TNFAIP8, THEMIS2, COG7, AGPAT3, ZBTB2, THEM6, PCYT2, VRK2, RNPS1, ZNRF1, EIF2AK1, MARCHF3, CREB5, MAN1C1, SYTL3, PRKAR1A, NKAPD1, NECTIN1, HSPA13, PPP1R15A, TRIM16, SLC25A28, USP14, N4BP2L1, CIAPIN1, ARHGAP15, TBK1, ZBTB25, L3MBTL4, NEO1, AHR, ICA1L, PTGER2, BID, SCO1, MOCS3, ASPHD2, CAMKK1, GNA12, ANO8, VSIR, SINHCAF, DHRS9, ZNF341, METTL8, IL32, FAM177A1, BOP1, NDRG2, DLC1, ICAM4, FABP5, SLC8B1, TRUB1, ING3, TTPAL, ECHDC1, PUS10, ANKS3, FLAD1, MARCKS, PLXDC2, COG6, LAMB3, C5orf15, CUL4B, GSAP, PRKAR1B, RELA, NFKBIE, SPATC1, ABHD17C, CXCL8, DPY19L3, SIAH1, NPHP1, DHODH, PEDS1, CLDN7, SLC39A11, PTPRO, PHLDB3, USB1, SLAMF7, NAB1, ST3GAL1, EIF4EBP1, TRIM36, PXN, TPD52, TMEM216, CACYBP, FUZ, RAB30, CEP41, CRIM1, ABHD2, APOBEC3G, SLC43A2, MTG1, PLA2G15, RAE1, ITGA1, ADCY6, UBE2D1, HAGHL, MTX1, CYP4V2, SNIP1, SLC7A8, MOB3C, ZSCAN16, SERPINB9, NAXD, LYN, EEIG2, GPHN, ATXN3, RNF2, RBBP4, TNIP1, TRIM39, MAPK11, HACD3, ERLIN1, SECISBP2, HMGN2, ASS1, WDR3, PRR3, GSE1, CAMK1G, TNFSF13B, FAM13A, WDR73, SCARF1, DNAJB6, STK40, PPIF, PEX6, ADK, IL10RA, RNF25, CASP10, TNIP2, PIP4K2A, CNIH3, ATF7IP2, UGCG, SIK3, MYH11, PJA1, OTUD1, OSM, RNF125, KMO, ZNF263, LUC7L, TPM2, C1GALT1, ZSWIM4, CRIP1, MMP12, HEMK2, OAF, UNC5B, PLD6, COG4, FAM3C, DOK1, RCAN3, GBE1, CXCL2, HIVEP3, SLC30A7, SAMTOR, SLC25A44, AHDC1, GPR84, MSI2, ZNF219, C14orf93, PAQR4, C3orf38, FBXO33, ATP6V1E2, SMG9, CAPRIN2, CARD16, UXS1, FILIP1L, VPS11, CCNL1, CFL2, UBTF, MYCL, SRSF6, KLHL22, ZMIZ2, MTUS1, L3MBTL2, RCN1, TMC6, LRRC20, LRP6, ATXN1, MOSMO, CCL19, UBE2E1, KCNC4, ACHE, KPNA6, ZSCAN5A, PRELID3A, NLK, LTO1, IL15RA, CHST2, TGS1, RNF40, MGLL, OPHN1, HIF1A, ZNF69, RABEP2, BAG4, GASK1B, MAP2K6, TNF, SOD2, TBC1D2B, RNF144B, TTC12, ZNF140, PROC, CD44, PHF10, ING2, RBM25, BTN2A1, INTS9, WDR89, LRRC32, KCNMB1, ABCC3, CASP1, SPPL2A, OPA3, POLD4, MBOAT1, DENND2B, ZNF287, AGRP, F8, DDX28, B4GAT1, RFX5, ZDHHC3, KLF16, TRIM13, XYLT2, ZBTB17, GSDME, TMEM107, RGS14, ABCF2, RELB, AKTIP, CLDN23, FNDC3B, FPR2, BMAL2, CYTH4, RBM47, ATF5, RMP64, HCK, DTX2, WNT5A, DUSP16, POU2F2, EXOSC3, LYRM4, IFT57, ARMC10, TMEM41A, UBE2E2, NUP62, SENP6, SLC25A37, DUS2, XPO6, FCN1, GPR35, NFKB1, MED26, PITPNA, ZNF836, RBPJ, PRDM1, RNPEP, SLC29A1, BATF, CXCL3, SMIM10, MAPKAP1, NHERF1, IFNGR2, ST6GALNAC2, SLC26A11, PTRH2, DNAJB9, TMEM165, PGAM1, GBP2, NEURL3, RGS2, ENKD1, CLINT1, ABCA5, PIP4K2C, TERF1, ZNF195, TMEM237, RBBP9, ZDHHC6, IGFBP2, MTHFD1L, NIBAN1, THBS1, ICOSLG, GALE, ARHGAP31, EBI3, PROCR, SELENOS, TMEM53, GALNT11, PC, FBXO32, PRCC, DEPDC5, POLD1, SHC1, ARSK, CD48, CASP4, ASL, DCAKD, RAB11FIP1, TMEM138, TBC1D9, F5, ATP2C1, VWA8, ACSL1, GPR132, ARL3, NFKB2, NOD2, LRFN4, RASSF1, TANK, LIN54, MINDY3, RIT1, FKBP5, KLF8, TNFAIP2, P2RX4, PLA2G4A, NTN1, RRP8, RBM4, KAT6B, ACP3, CORO1C, DSC2, PLBD1, PVR, ZNF26, RMDN2, RNF19B, STARD5, CFP, IARS2, SP100, LRRFIP2, MTFR1L, SPA17, THAP5, GBP3, VWCE, SLC9A8, RGL1, PTPN22, ZSCAN25, NMNAT3, TAGLN2, RAB10, PTPN1, AGFG2, TTLL12, SSBP3, RRAGD, ACSF3, TCF25, UBXN2B, IK, IL4I1, DNMT3B, CLIC2, LILRB1, TRIT1, RPS6KA2, IDH2, AGAP6, GALK2, EFCAB11, M1AP, CALCOCO2, ABCF1, TIFAB, RETREG2, GPR146, LRCH3, ZNF777, TLCD2, ZBED5, TAF1C, PSAP, XKR3, STEAP3, ACOT1, SENP8, ZBTB46, PEX14, LAD1, PLEKHG3, PTAFR, ARHGAP30, MCTP1, CFAP418, ARHGEF28, ACSL5, CCZ1B, ZUP1, MMP19, SNN, VPS41, GIMAP8, SYMPK, DDX18, WTAP, DIXDC1, GALNT1, ALDH3B1, TRNT1, MNT, DUSP10, AKT3, TEX261, GBP1, IER3, UBIAD1, ARL6, MSRB1, CDC42SE2, CLCN2, CDC42EP4, PIM2, CAPN11, RNF32, LYSMD2, TRIM56, TRAF3IP3, PGM5, LZTS2, OTOA, MGAM, RBM27, UQCRC1, NCOA5, CEP68, HIC1, ZCCHC7, ALDH1A1, PIK3CB, C5orf24, FZD7, TMEM167B, DRAM1, ICAM1, IRAG2, MRPS17, PELO, TCP11L1, DEF8, PKD2, NCKIPSD, VEZT, ZBTB10, SLC31A1, APEH, CDK8, KBTBD2, MAP3K6, CCL15, NOL9, ATG16L1, CPM, IRF2, SLFN13, INSIG2, RAB13, RAB21, PBX3, ZNF136, CORO2A, ACACB, PI4K2A, FAM171B, MAGI2, HS3ST3B1, DNAAF4, DAPK1, CBX4, TNFRSF21, SAR1A, MOB1A, ABHD10, IL1B, ITGAV, VAV1, ZC3H13, CNN2, AKAP1, ABAT, DGCR8, LPCAT1, SIGLEC9, MNAT1, B4GALT1, GOLPH3, LSS, ZP3, FZR1, NUDCD1, GORASP1, TSTD2, OPTN, RIOX2, MLLT6, DDR1, SPATS2L, BACE1, TUBA1A, LIMK2, SRFBP1, ETV6, NEIL2, DENND5A, PHF11, AFG1L, PNPLA1, ACP2, ACYP1, NFKBIB, CTU2, A4GALT, CCL4L2, JAK1, NUBPL, PAFAH2, NADK, UMAD1, KIAA1191, AMACR, CCL4, TYW5, ROBO1, TRMT9B, FBXL17, POLR3E, MTG2, NFKBIZ, JUP, LAMP3, PGGT1B, EPHB6, SUSD6, CEP20, INAFM1, MKNK1, MIS18BP1, TRAF2, TXNIP, SPTAN1, SMPD1, TXN, LMBRD1, CCDC137, NCSTN, ZBTB7B, PAX8, SLC39A8, SYT17, PNPLA6, FBRS, USP4, IQCE, NONO, AP5S1, CNOT11, NBPF9, SESN3, PARP10, IRAK3, ACADSB, ARL13B, SSBP4, ERLIN2, KCNJ11, ANO9, TMT1A, PDSS2, MGRN1, SERPINB8, QTRT2, COPS7B, VOPP1, ABI1, RAB11FIP3, CBX8, PDE4DIP, ZNF470, CARHSP1, ETV3, FN3KRP, EIF4A3, PDCD5, BATF3, MACO1, SFT2D3, IFT122, RASSF7, TNFRSF9, SLC9A6, FCAR, RAD51B, MORC2, TLE5, AP1S2, FGD5, WDR75, TLR2, SIKE1, TCEAL9, DISP2, TP53I11, SGPP2, ITGB7, APOL3, CXCL1, AHRR, DYNLT3, IL4R, ZBTB24, METTL14, RCC2, KCNAB2, ZNF783, FCHO1, ALAD, NID1, ARHGEF10L, RAB5A, CCDC102B, SIPA1L1, EME2, RPA1, SLCO5A1, CCL2, NDST1, PGBD4, DISP1, DDX59, SLC2A6, ATP2A3, SIRT5, SRI, SPINT1, MLKL, NFIX, AMPD3, TARBP2, EEF2KMT, KCTD2, MAP1LC3A, ARMCX3, CRAMP1, SMIM14, TFCP2, IER5, NHSL3, EIF5A2, AVPI1, LPCAT4, SLAMF8, CCDC85B, MAN2B1, ACTR1A, TCF4, DEXI, TREML4, NXF1, CCL3, ZNRF2, FURIN, ZMYM3, THOC2, DAP, PLAU, CD40, BOD1, P2RY13, SANBR, DPYSL2, ELOVL7, CRADD, WDR26, DHX58, PDCD1LG2, BIRC3, FMNL3, FGGY, DCAF4, CIAO2A, ACOX1, ZNF296, GADD45G, CYLD, FXYD6, ANKRD49, ZC3H12C, GIT1, CPVL, HPS3, HIVEP1, RAG1, ZC3H7B, EDEM1, HERPUD1, PRAM1, PPM1M, HILPDA, CREB3, PSME2, AFMID, RILPL1, MIEF2, PFKFB4, TXNRD3, ENAH, SLC44A2, STXBP1, LTA4H, SS18, LDAH, NCF1, TESK1, DYNLT5, GPR141, SNX20, IQCK, EFR3B, CEP63, C12orf43, PNPLA2, AZIN1, GCNT2, AP3B1, SEMA4D, CDIPT, IL18, XPC, CDK6, ADA, PTPRJ, PNRC1, RBM6, DDX46, SELENON, NUB1, AUTS2, YTHDF1, NXT1, SLC16A6, REPIN1, MYL5, FOXO1, SART3, PDE4B, AUH, NDRG3, RASGRP1, SEPSECS, ASRGL1, NRP2, USP45

Column: ADVS-10-2203053-s006.xlsx-Table_S3-Unnamed_11
Caption: RNA sequencing dataset of the discovery cohort, including 47 AMI‐mac and 20 Ctrl‐mac (Table **S4**)  Supporting Information  Click here for additional data file
Genes (533): SELENOW, STX1B, ZNF600, DAPK3, SHFL, LOXL3, RPL7L1, CBR4, ADAMTS14, ZNF443, TST, SNW1, STAG3, CXCL11, LDLRAD3, RAP2C, PLEKHA3, CD36, ACTR5, ZKSCAN5, MARK3, BPGM, DECR2, FKBP4, ELOA, HMGN4, CLVS1, OAS2, POLR2D, NADK2, ZC2HC1C, SPATA20, TMEM143, MCL1, LITAF, PIK3AP1, MARVELD1, CKLF, AEN, TLNRD1, IDO1, SAMD9L, APOBEC3A, PHF5A, SDHAF4, CZIB, HOMER2, STK26, EPSTI1, RUSF1, RARRES1, DALRD3, NELFB, CPNE9, BCL2L2, RTL8B, GLYCTK, EIF2AK2, IL7R, TYSND1, FAM107B, SLC2A3, NEK11, TMEM87A, ELK1, TRMT5, NPC1, HMGN1, XPNPEP3, B3GNT5, ABRAXAS2, NAGPA, TAF6, TP53INP2, DNAJB11, RSAD2, PPP2R2A, DIP2B, OSTM1, CHLSN, P4HTM, SOCS3, FBXO48, STK11IP, EWSR1, CC2D1A, YBX3, FAM161A, KDM7A, IL1A, MET, PAOX, MEN1, HCAR3, EEF2K, CISH, UBXN11, ICAM3, MX1, IRF7, STAT1, IFIT3, TNFRSF4, IFI44L, SAMD9, RBP4, HELZ2, MX2, UBC, TMEM218, ARL8B, GATC, MED17, TRIM25, TNFSF9, ICA1, CLDND1, NIF3L1, RUSC1, BMP2, ACAD8, VDR, ZBED8, CARD9, CCL5, CRK, IFIT1, DNAJC25, ACVR1, H2BC21, MAP4K2, SULF2, ERG28, GNGT2, DENND1C, CYP1B1, ALG10B, PARP16, NAPA, HCAR2, USP18, STK3, CCDC117, TOP1, TMC6, PPP3CC, EXTL2, ZNF442, ANKMY1, VNN1, RBM18, XAF1, CXCL9, IFIT2, CDCP1, THUMPD2, BATF2, RAB18, IMMP2L, F13A1, ELMOD2, DGKE, SH3TC1, AIDA, MYCBP, LDHD, MAD2L1BP, CKB, DMWD, PTX3, DDX60, KAT14, CALHM2, NUDT13, PRMT2IP, MMP17, TNFRSF18, YPEL4, TRIOBP, SH3BP1, ABI3, PRSS23, PRR22, ATP6V0E2, RELT, ABHD13, METTL25B, DCUN1D3, LRRC45, CD300E, HAUS8, GID4, ZNF626, TNS2, RAB28, RNF11, ZNF441, OAS1, ZPR1, CCDC30, HSCB, NLRX1, PDCD4, ZNF736, AEBP2, ISG20, FOSL2, ATP23, MAN1B1, ATG12, GPA33, LCP2, PARD6A, TNIP3, FBXL5, ADAMTS15, PGBD5, ERICH1, CD226, RFX1, ARID3A, NRSN2, CMTR1, UTP18, ZBTB48, RNF34, SEPTIN8, RNF185, UTP23, ARB2A, ITGB5, FTO, DSE, BAALC, SLC33A2, GGCX, RPS6KA4, CCDC88B, KCNJ2, PTPN2, REXO1, HLX, FBXW8, RAB33A, ACOD1, TMEM266, FABP4, TNFSF8, COQ5, CCL8, CASK, CDC14A, AK3, SH3PXD2B, TM4SF1, RNF187, MALSU1, CLCC1, SYT11, FAM241A, SLC29A2, SIL1, N4BP1, CDC42EP3, ZNF138, POLM, RNFT2, FHOD1, MKS1, AAAS, FANCF, ASNSD1, VPS51, DCPH1, CDV3, CSTPP1, CHUK, CSNK2A2, LYAR, DCAF15, OBSL1, C1orf21, PLEK2, CHCHD7, LAP3, CCL7, SMG8, CEBPA, SLC9B2, GPD2, B3GNT2, TMEM254, KRR1, DRC8, POLR3F, PHF7, GPR85, ABTB2, VAPB, PDZD7, COX11, RAB6A, OLR1, METTL17, CXCL10, PNRC2, DPP3, NIPAL4, GJB2, ZHX2, CMTM3, HERC6, NMB, DHRS3, TTC8, RGS12, NEK9, WDR20, SLC19A1, PIDD1, GBP5, TRIM26, KCNC3, ANTXR2, BIRC7, ZNF207, ATP2B1, HERC5, DTX3L, PPP1R8, PPIL2, ZNF329, DNAJB12, C16orf86, MAPK6, BEX3, C6orf163, PCGF3, SERINC5, STAT4, LBHD1, ARHGEF5, HAUS4, INO80E, SYAP1, ZNF267, C21orf91, EAF1, SLC75A1, ATP6V1C1, PRPF40A, ACVR1B, MBD5, CASP5, ADAT3, PPP2R5E, TOR1B, PARP12, TFE3, FBXO6, ZNF468, PLSCR1, IFI44, CCDC191, BCKDHB, TMEM231, CCL20, DPH3, HPS5, SELL, KLC2, SRPX2, ACOT2, EEFSEC, DGLUCY, NAT14, VPS37A, LAMA5, IFI35, OAS3, SMARCAL1, CEMIP2, PICK1, TMED7, ACP6, SP140, KLHL42, PCCA, IRAK1BP1, RIOK2, TRAPPC6B, CMPK2, NSMAF, OASL, ALDH4A1, GGTA1, TRIM22, FICD, ETS2, PAQR7, HNRNPR, PPIP5K1, SPIDR, VAC14, TSPAN6, REC8, VPS26B, FARP2, MPZL1, EREG, ARID5A, KIF3C, LRRC61, FSD1L, APOL6, VPS36, SLAMF1, FAHD2A, BOLA1, KHK, TNFSF10, SLC11A2, PCNX1, NDUFV1, SLC41A2, ACVR2A, MAGED1, GTPBP3, KSR1, GMPR, ATE1, UBE2Q1, SPRED1, TNC, MRPL38, LRRC37A3, TARBP1, ROGDI, TDRD7, VASH1, NOPCHAP1, EHD4, AP3M1, TMCO4, NSUN4, IFIT5, ITGB8, HESX1, ADAR, NIPSNAP1, USP42, WDR13, CDK10, DCP1A, AKT1, IGSF6, SERPINB2, SH2D3C, ZFYVE19, PCGF5, SLC25A30, ZMYND8, AFDN, SNX9, PTGS2, CHORDC1, ATP6V1B2, RABL6, AGAP1, AGFG1, ADM, PDGFRA, CCDC78, MTARC2, SAV1, ADCK1, GNB1, TMLHE, SLC25A24, NUDT6, RAB35, PML, RPS6KB1, MINK1, CD274, ATF1, AKR1E2, FAM216A, LRRC63, ADGRE1, PRRG4, NECAB3, ISG15, RYR1, RAB20, PGM2L1, PARP9, USP11, SMIM19, ZNF8, SENP2, ZNF672, RIGI, MMP1, C5AR1, ARHGAP24, TXNRD2, ULK4, CDKAL1, PID1, IL2RA, PDE2A, MAPDA, ZNF334, VMA12, C1orf50, SLC71A2, RELL2, CCR5, PANX1, CCHCR1, UFM1, COX15, MAGEF1, AHSA1, TOB2, GLE1, IL1RAP, SEC23IP, STAP1, SP110, PRPF38A, VPS52

Column: ADVS-10-2203053-s006.xlsx-Table_S3-Unnamed_12
Caption: RNA sequencing dataset of the discovery cohort, including 47 AMI‐mac and 20 Ctrl‐mac (Table **S4**)  Supporting Information  Click here for additional data file
Genes (148): IQSEC2, PNPLA7, KLC4, SESN1, TCF7, RXYLT1, BCL2, ATF6B, TOE1, PIGW, NFATC1, NUCLEOLIN, BZW2, SAFB2, SSH3, TBC1D17, AKAP8L, PNPT1, ACAP3, CARNMT1, IRF3, PRKD2, BRD3, GCFC2, CCT2, RING1, CBX7, BAIAP2, SNX33, LDB1, MKRN1, TRMT6, TSC22D4, NUDT15, IFT27, RGL2, RFTN1, PPIL1, KIAA2013, SLC35F2, NMD3, COQ8A, POLR1B, WDR12, CCT6A, FOXO4, PINK1, PRX, OSBPL5, TPRG1L, PELI3, UTP14A, ABCB4, PLOD1, BTG3, SLC20A1, WDTC1, COA7, SLC27A1, NOB1, ZCCHC24, UBE4B, EARS2, NOP58, NAPRT, RRS1, COLGALT1, STRN4, GALNT2, NAT10, SERINC3, SYNCRIP, SAP30L, RFNG, PGPEP1, GPR180, ZBTB35, CTPS1, GRWD1, NOLC1, GRK6, DPH2, TBC1D24, TEX10, PPM1G, AP2A1, RDH10, AGPAT5, FARSB, FRAT1, SLC25A16, AGPAT4, JPT2, MPST, DDX10, TRA2B, MPHOSPH10, SLC6A8, NCBP1, ZNF385A, UCK2, ALDH16A1, POGLUT1, ZER1, PUM3, WARS2, ADIPOR2, FAM221A, IFITM10, CLK1, SDAD1, DDX31, PPM1A, NRAS, WDR91, OTUD6B, GRAMD2B, TES, TENT5A, DKC1, ISG20L2, RPIA, MRPL3, NOC3L, UTP15, TGDS, NISCH, NPEPPS, ZNF77, TMEM168, CDK5R1, SRSF10, PPP2R1B, AGPAT2, CCT3, NETO2, HDAC5, LRWD1, XAB2, PAICS, SIDT2, GFM1, UTP4, CCDC86, TCFL5, CD99L2, POLR1F, SLC22A15

Column: ADVS-10-2203053-s006.xlsx-Table_S3-Unnamed_13
Caption: RNA sequencing dataset of the discovery cohort, including 47 AMI‐mac and 20 Ctrl‐mac (Table **S4**)  Supporting Information  Click here for additional data file
Genes (89): EEF1E1, ZBTB3, MLX, KDM4B, SFXN4, MRPS22, SYNGAP1, ZDHHC7, CYCS, EMG1, SEPHS1, COPS8, ACCS, ACTG1, LAMC1, JADE2, AKNA, MRPL15, MRPL39, KIAA0319L, CMC2, PA2G4, TMX2, MRPS16, CTC1, MKNK2, PHF2, EBNA1BP2, RAN, CYB5B, DNAAF9, PIGU, ZNF740, ZKSCAN8, SYK, CBFA2T2, ZBTB44, VAV2, CCT7, ACTB, SAAL1, CINP, ADD1, YPEL2, TIMM10, ILF2, SP3, VDAC1, PHF12, GGCT, TIMM50, CHCHD3, NME1, CREBRF, ARPC5L, SLC39A13, SCFD2, ZNF449, FARSA, SNRPA1, SLBP, CERS5, C1QBP, EZH1, TP53INP1, MORF4L2, UBE2I, LAMB2, CLK4, GIGYF1, WASHC2C, RAB1A, TPMT, VDAC2, GGA3, CHRAC1, ANXA2, BCL2A1, RBM8A, KLHL24, HPRT1, TPM4, RAP1GDS1, JMY, USP9X, ZNF706, CAPZA1, ELOC, EIF5A
